Paper: PMC11508957
Source: Rummagene, which extracts columns of genes from supplementary tables. Genes are given as human symbols even where the study used another organism, and not in the table's order.

Column: ijms-25-11318.nxml-Table_2-Gene
Genes (15): ACACA ACSS2 CIDEB DGAT1 ELOVL6 FASN GPAM GPAT4 PLIN2 RPS9 SCD SREBF1 UXT XBP1 XDH
